Gene lists read by software from the paper's tables and supplementary files (Rummagene). Names were converted to human gene symbols, whatever the organism studied; row order is not kept.

Genes (1522): C6orf89, CASC3, DHRS4, TRAF7, PPP2R2A, STK35, SPINT1, SLC27A4, RAD9A, CYCS, COPB2, TAF11, MBTPS1, TBC1D14, OAZ2, CRTC2, PLAGL2, ACAD8, RARS1, GPAA1, LDB1, ARID5B, EIF2A, KDM4A, NKIRAS2, YTHDF1, LTAP1, MIEF1, DAGLB, DCTN6, RHBDF1, USP39, GPAT4, CLSTN1, PAFAH1B1, EIF3J, UBQLN2, MTMR14, SNAP29, TNKS2, ZDHHC9, RBM12, DHX33, KBTBD2, DLST, PICALM, QRICH1, KDM5A, CIC, UTP18, EIF3B, TARS2, FOCAD, RAB3GAP2, STAM2, ZNF134, TBC1D20, CAPZB, AGK, BAHD1, ARHGAP25, ACBD3, DCTN4, ACSL1, ANAPC7, VPS16, SNX17, COMMD1, WBP11, SLC12A9, IL17RC, IKBKB, INPPL1, PCNX1, VPS8, CTC1, TNPO3, NUP88, RAB3GAP1, GLYR1, FBXL18, FXR1, ADPGK, PCED1A, DTD1, TMX1, EGLN1, GMPR2, PRKAB1, DDX42, SDF4, CTR9, PSMA6, FBXW11, SKI, UVSSA, EXOC4, SRCAP, YARS1, COG4, USP11, AP3B1, INTS11, EIF2AK1, CAPN5, AFDN, TMEM63B, TRPC4AP, RMDN1, PGS1, ALAS1, UBE4A, USP3, SMUG1, NCK1, FOXJ3, RBFA, HACL2, METAP1, PCMT1, MYD88, FAM20B, CAMSAP1, DENR, CELF1, PPIL1, PAPOLA, EIF2B4, FBXO34, HELZ, PCYT2, ALYREF, GPANK1, TFIP11, SF3B2, RPN2, SENP5, ATP5PB, DHRS1, TRAPPC3, FAM151B, KANSL3, TMEM129, NFU1, LTA4H, FDPS, ARHGEF10, LPIN2, ACTR1A, GRIPAP1, FIP1L1, PTGES3L-AARSD1, SRSF9, DDX23, MED1, MORF4L1, HYAL2, CEP164, GPATCH8, PARN, IRF1, ZC3H18, H3-3A, BLOC1S2, RAB2A, SRSF2, CSTF1, AQP3, OSER1, TBC1D8, COPS4, CC2D1B, YAP1, LRPPRC, PCID2, HEBP1, IPO13, NSD3, GTPBP2, PLCG1, CCT2, SRC, KCTD9, YIF1A, IFT46, UBE2B, GNPAT, KMT2E, VPS29, PHF5A, OTUD7B, CSNK1G2, NRF1, DHX16, CDC42SE1, IFRD1, USP10, SACM1L, PSMD2, SYNRG, SUMO2, L3MBTL2, POLE3, APLP2, DHX15, ACTL6A, HSP90AB1, RAC1, PLXNB2, NACC1, TAP2, CTTN, ETFA, PTBP1, PARL, ANO10, ACAT2, NT5C2, GATA2, NIPA2, RPA1, SSRP1, ZFYVE26, AMBRA1, SETD6, RAB18, URB2, MRPL18, OTUD5, CSNK1A1, ZMYM3, G3BP1, DNAJB6, SH3GLB1, ATP6V1D, CPSF6, EMC3, CAMK2D, MTOR, RXRB, SENP2, KLC1, BRD1, TAPT1, PPP1R21, PSMG1, WDR37, PCNP, ELF2, DCAF6, RBM47, CACTIN, CNOT10, HDAC7, RTCA, TFE3, GNB2, SRP54, KDM1A, KATNB1, PPT1, TBC1D9B, PMPCA, SLC25A11, ARHGEF7, TRIP4, RBM14, RDH14, KLC4, MFN2, ITPA, WDR26, CSDE1, PNPLA6, CHMP6, C2orf42, COQ8B, KANSL1, RMDN3, ZNF598, SUMO1, RPS6KC1, VTA1, ZNF335, CAPN15, SMN1, RNPS1, TNPO2, PSMD1, XPO5, VAMP3, COPZ1, PGM2, SEC23B, GSS, GLRX3, SH3GLB2, WDR11, DYRK1A, COQ4, TRIM25, PUM3, POGK, MVD, NOL11, POLR2C, PSMD10, CBX3, SAMD4B, CEP57, PAIP2, ACTR2, ELP5, TPT1, BCORL1, HSPA4, PFKM, MAGED1, SMPD4, TBC1D25, PIAS3, DDX5, POLR2B, AGAP3, HS1BP3, CCT8, UBXN4, AP2B1, SSH3, ARK2N, RUSC1, COPS7A, RNF167, TMEM181, NFRKB, PAN2, EXOC7, AP3S2, AKR7A2, TRIM27, VPS39, RBBP7, ABHD12, AMMECR1L, UBE3C, STOML1, GTF3C1, LANCL1, TMEM50A, DRG2, PSMB5, VCP, TMEM210, ARPC5, GBF1, BRD7, CDC5L, SRP72, VPS36, MARF1, AP2M1, ARF4, EIF4EBP3, TTF2, PDIA4, TRAPPC4, KMT5A, FLII, ELP2, PRUNE1, SMARCC2, SNX3, CXXC5, RBM10, MUL1, BRD9, VPS26C, LCAT, NRDC, TIGD1, ATP9B, MACROH2A1, CAST, TPP2, RIC8A, KDM3B, SCO1, OXSR1, MTA2, SGSM2, SP1, CLTC, ZNF768, MAP3K11, MFAP1, AP5Z1, CSNK1D, FKBP15, SCAMP4, MRPS31, SLC25A17, CDC16, SLC37A3, GZF1, SUOX, SEC24C, CABLES2, FBXO38, KLC2, NSF, TADA3, STRAP, FRMD8, TMEM219, BRAT1, PDCD2, DUSP16, HMGCL, RAB22A, QNG1, RMND5A, BCKDHB, NCBP1, UBE2D3, DYNC1I2, NDUFB3, NAMPT, WDR55, XYLT2, DUSP12, TRAPPC13, SDHA, ANKRD17, WDR13, SART3, XPNPEP1, BSDC1, VAPA, TPD52L2, WASL, ABHD16A, FTSJ3, DENND4B, RAN, ZNF777, ATMIN, DAZAP2, VMA22, G3BP2, TXNDC12, INTS3, GNL2, ABCD4, ELOA, CRKL, PPM1G, SEH1L, SEC24D, PDZD8, TAF9, EIF4H, UBE2K, SLC25A20, RAE1, ACTR10, SMARCAL1, COIL, EPC2, RPRD2, MAPK1IP1L, CNOT3, OLA1, WDR73, HSD17B8, SUMF2, QSOX2, GATAD2A, CABLES1, WDR43, ETFDH, TTLL12, ECPAS, TNRC18, DHX30, PTPN1, FBXO7, RGL2, ACTR8, PPP1R13L, CHD8, SLC35H1, POGLUT1, BTF3L4, COA1, TEC, DERL1, COP1, CHFR, PRKAA1, CDK13, PSME4, GAK, PIDD1, HNRNPF, CDC37, BRK1, PRKAG1, NIT2, TNRC6B, HDHD2, COG2, RAB14, TSLIG3A, LDHB, CRNKL1, FAM3C, ATG5, TBX3, CTDNEP1, COG1, PERP, BZW1, ACVR1, MIGA2, IWS1, PEF1, UAP1, COX7A2L, AIDA, PTPRA, ANAPC5, EHMT2, DOP1A, DAD1, SHQ1, ERGIC2, MANBAL, CANT1, S1PR1, RBM33, SECISBP2, SBF2, FXR2, IRGQ, HNRNPR, BAZ2A, NFATC2IP, BLTP2, PPP2CA, RIOK3, LYST, DDX24, POGLUT2, LYSMD4, EIPR1, SF1, DEDD, ERO1A, DCAF7, STAT5B, ATRAID, HNRNPA0, SIN3A, EIF2S2, IDH3A, PHF2, SMG6, DUSP11, EGLN2, SLC75A1, IARS1, RNF220, MAPK6, TMED7, MTRR, NAP1L4, GPBP1L1, DDI2, NISCH, NUMA1, AP4B1, POFUT1, FAM204A, ASAP1, ASNSD1, ZFPL1, SAE1, DDOST, RIN2, SRP68, HMOX2, AKT1, TAOK3, RAD23B, SCRIB, PCBP1, VMP1, MSL3, ARPC2, ELMO2, HIPK1, EFTUD2, HERC1, EIF4A2, CRAT, PYM1, RNF40, MSN, MTREX, DNAJB12, CACYBP, MARK3, WDR33, CTNNA1, DHX9, PPM1B, DDX47, MMUT, SLC35B1, SLC25A46, NABP2, RFNG, DLC1, TBCE, RPS6KA4, ATP6V0B, ADAM15, PCMTD2, ARFGAP2, ANKRD13D, PPP1CC, NEIL2, PPP3CB, RABGGTB, COQ6, HSPA9, EIF2S1, ATG4D, MCM3AP, TJP2, COPB1, NIPSNAP2, ABI1, E2F6, ELL, CNOT11, PIK3C3, SLC39A1, PCNX3, SETDB1, KDELR2, CDC42, PDCD6, SLC17A5, EPS15L1, SEC11A, THRAP3, INTS1, KXD1, FOXK2, QDPR, ADAM17, SEPHS1, RETREG2, SPCS3, GGNBP2, TADA2A, KLHL36, MTDH, VDAC3, PPP2R1A, COPS6, ATP1A1, LARS1, ZNF507, WASHC5, LEMD2, TSEN54, EIF2B5, UBA7, VDAC2, ANAPC16, EIF1AD, CNBP, MCL1, UBE2E3, EED, GGA1, CDIPT, SERBP1, LSM14A, DNM1L, PPCS, POLR3E, P4HB, IKBKG, DIS3L, ZMYM4, GLO1, TASOR2, PIP5K1A, CDK9, DNAJC19, EDEM1, PDAP1, NDFIP2, DHX38, DNAJC8, U2AF2, CDV3, PATL1, DNAJA3, OGA, REXO1, VPS11, NACA, TRIP12, SPCS1, HBS1L, METAP2, GOLGA5, VPS26A, ARID1B, TM7SF3, AFTPH, NFE2L2, RALGAPB, PLAA, TRRAP, DDX50, TFB2M, GOLGA7, TM4SF18, SETD3, GALK2, VIRMA, SLAIN2, HMGXB4, DTX3, MAP1LC3B, C1orf174, CDK16, LSM14B, ARHGEF12, PSME3IP1, KCTD1, MGRN1, XRCC5, HBP1, BRD4, GORASP2, PDHX, RMND5B, ATP2A2, RYBP, RNF5, KIF1C, HIRA, RANBP10, XPO6, GTF2E2, PRPF38A, ERGIC3, KDM5C, SLC25A12, SELENOS, TMEM184C, SMAP1, NCOR1, CCT4, PSMD12, DNAJC13, PDCD10, LIPE, SCAND3, CUL9, USP14, FBXO28, SCYL3, UBE4B, LNX2, ZC3H14, INTS7, UNK, USP7, GCN1, DPY30, ATG2B, HNRNPUL1, VPS41, CRELD1, DHX8, BRPF1, MED15, DIDO1, RER1, FBXO42, ATXN2L, COQ2, UBE2G2, FBXO22, EPC1, MTMR1, DDX21, HP1BP3, SDHC, KAT5, SIPA1L3, SUGP1, UBXN2B, RNF214, EIF2D, AAGAB, SH2D3C, TYSND1, LRRC41, NCOA5, OVOL2, MAP4, PPP2R5C, GIGYF2, UQCRC2, PGAP2, TSC22D4, SYNCRIP, ANAPC4, PEX16, DAG1, CHCHD2, EHMT1, FAF1, CORO1B, TERF2IP, RRAGC, SH3KBP1, COPA, SELENOT, MIA3, ASXL1, ADNP, CREG1, DOCK7, FZD6, TMEM259, ENTR1, FAM53C, TCF25, SAP30BP, KHDRBS1, NAA50, INO80, GSPT1, MTPN, HARS1, CCT3, HELZ2, PPP6R2, WDR3, PNO1, VWA8, IGBP1, NF2, MAML1, ZNF513, ZFAND2A, ULK1, HDAC6, DISP1, WDR91, GTF2I, IQGAP1, PSTPIP2, PSME1, KANSL2, ERI3, VGLL4, PELI1, ALG5, AKAP13, PLEKHO2, SSR3, RNF14, SLC39A9, CHD2, RIPOR3, ISG20L2, ZNF517, MED17, OSBPL9, STRN4, YEATS2, AIG1, IQCE, CYFIP1, MGAT2, YIPF5, MKKS, TMED3, HINFP, DOLPP1, CORO1C, NPLOC4, BAG6, TTC4, USP30, TOR1A, CUL7, TRAF6, ARFGEF2, DNM2, COASY, TBC1D5, BAZ1B, SIN3B, CC2D1A, CTPS1, RINT1, SH3BP5L, SLC27A1, WIPF1, MINK1, ZFAND3, RAB5C, ABT1, PICK1, PTGES2, POLG, OCRL, PEPD, AGFG1, WDR82, CUL4A, SETD1A, SRSF11, UBR4, SEPTIN8, CTTNBP2NL, SBF1, CAPZA1, PROSER1, ZC3H13, C6orf136, CREB3, MPDU1, EDEM2, GAPVD1, TOR3A, ANKRD13C, CHD3, ILF2, SKIC8, GSE1, CTDP1, SPOP, COPG1, GNL3, CLIP2, FHIP1B, CDK12, AJUBA, UBA5, GPKOW, SUCLA2, MAZ, MAPK1, SAMM50, PSMC1, MED12, FN3KRP, PHRF1, BRF1, POGZ, SMG5, RNF4, BAP1, KAT8, SLC39A7, ARF1, PITPNA, FOXO4, TSG101, ABCF3, OCIAD1, EFNA1, IREB2, TGIF2-RAB5IF, ANKRD27, PTMA, RNF168, PCNT, SDR42E1, OAZ1, CCT6A, ZNF8, MED24, URB1, FIZ1, BABAM2, FBRS, LMLN, KIAA0930, STX5, HAPSTR1, TMEM9B, EMC7, SETX, MRFAP1, CNPY4, TYK2, KDSR, UCKL1, SPIN1, ATN1, AGA, COPS3, MFHAS1, ECD, ZSWIM8, RNF115, RBM17, WDR6, HPS1, BTG3, KDM6A, GOLPH3L, ZFYVE1, ZNF410, RNF111, CHD4, PSMC6, PDHA1, DHX40, MAK16, IL17RA, FUBP3, INF2, CNOT1, TUBGCP2, NCOA6, CTBP1, GBA2, TCP1, DCAF1, PEX1, MRPS7, MED28, MACO1, ZNF740, HSPA5, ARHGEF37, PRELID2, RAB11A, UGP2, GFM1, PDPR, SMIM20, PARK7, DDX59, PRDX1, ABL1, CLPTM1L, VDAC1, EIF2AK4, CAND1, VPS45, HPS4, IDI1, GNAI3, NMT1, ZNF687, TP53BP2, TMUB2, RRN3, SMS, IST1, MYL12B, BRD2, ANKRD54, RALA, SGSH, SPCS2, ARHGAP17, PSEN1, RCOR3, CDK19, GON7, ZFP36L2, PPP3R2, FAM120B, SLC25A5, CTNNB1, TP53BP1, NFKB1, IRF2BP2, GAB2, PPP1R8, MARCHF6, PSMD11, MSL1, NELFA, DUSP3, NEU1, PIGK, PGRMC1, HECTD3, TBP, MFSD11, ADIPOR2, AIFM1, UBA2, XRN2, DHX37, BTF3, EIF2B2, MPPE1, CCDC97, PIP4K2B, UBE2I, PACS2, GSK3A, PAICS, NUB1, MYLK, ANXA5, RAB34, NAGPA, IARS2, ACO2, UBE2Q1, ARIH2, CCDC90B, KMT5B, SPNS1, WAPL, SYMPK, TFG, PUS1, LIG3, ILF3, REXO4, TCF20, PDCD11, MOGS, CPSF3, EIF3M, TOP3A, ZNF592, ZNF384, RBM15B, DYM, TXLNA, PMPCB, ARCN1, FUT8, SPATS2L, ZNFX1, AMPD2, MAU2, HSDL1, VPS26B, CCDC50, PMS2, MMS19, PSMD4, TRAFD1, ERCC3, ITPKC, SLC25A25, RANBP9, TUBGCP3, GDAP2, PCSK7, MAEA, DCAF15, TXNL1, NDUFS1, NUCLEOLIN, YY1, HDAC3, TBC1D17, PIN1, DIABLO, NIP7, ZNF318, PTK2, UBQLN1, SEC13, R3HDM2, ZZZ3, THOC7, CTNS, MRPS21, KPNB1, ARL1, ADK, NT5DC1, ARF6, FUBP1, PARD3, MINPP1, ABCF1, AP3D1, ERBB2, ATXN10, BBS2, MRPL37, GTPBP4, AFG3L2, GTPBP1, IPO9, FBH1, TMEM214, SHC1, PHF20, HNRNPM, TIMM22, KCMF1, STAU1, TOMM20, GID8, ZNF362, NGRN, FAM120A, DDX1, MBD6, MAPKAP1, RAB8A, TAOK2, METTL3, KHNYN, KDM2A, SDF2, CREBBP, USO1, MVK, GPATCH4, PPP6R1, ZXDC, ZMPSTE24, NOL8, GALNT18, POLR1B, MAP3K4, NR1D2, VPS52, RAF1, PSMD14, AP1G1, TELO2, TAB1, NUP98, TTC17, TUBGCP5, HDAC1, ALDH7A1, MRPS5, PGAM5, RHOA, EIF4ENIF1, EPRS1, RSPRY1, TMED4, STARD3, CPSF7, SETD2, ZBTB24, PPP2R5B, SBNO2, SNX9, RPN1, SARAF, HNRNPH2, TRAPPC11, CFAP20, GNB1, MAP2K7, BCCIP, MBD1, UTP25, SNAPC4, SEC23IP, ITM2B, IGHMBP2, PDCL3, CCAR2, PUM1, MAVS, PNRC1, MRPS23, PIGC, UBE3B, WDR36, PGRMC2, UBE2D2, EIF2B1, RANBP3, STT3A, GIPC1, CASKIN2, SMU1, HSPA14, NEDD4L, WWC3, PPP5C, WDR81, GPBP1, TOR1AIP1, TIAL1, HNRNPU, TXNRD1, ASH1L, CPNE1, SLC44A2, PSMD6, EIF4E, ESD, PIK3R4, UBA3, SEC11C, EPS15, GTF3C2, ATP13A1, SHROOM3, PI4KA, CYB5R4, LBR, TMEM101, ZBTB38, LASP1, ATP6V1C1, TXNDC9, SNX1, GRB2, GANAB, TSN, NUDT9, MESD, GRK2, ANKLE2, JAGN1, MORC2, ZFR, RPS3A, QKI, TRAPPC12, LRRC47, ARL2BP, NUP85, RPL4, ADD1, RNF216, RSU1, GEMIN5, EFCAB14, HNRNPAB, ANKRA2, PSMA5, ICE1, RNF38, MRPS27, MYO9B, KPNA1, COPS5, NAT10, WRNIP1, BLMH, GIT1, FZR1, N4BP1, DARS1, UBE2R2, NAA20, SMARCC1, UBP1, AQR, RNF146, MCRS1, NELFB, LDLRAP1, IFT122, NARS1, RABGAP1, FBXL12, SCP2, PI4KB, VAPB, MTCH1, KLHDC2, RBM23, TBCD, EXOSC10, SKIC2, CNOT2, TMCC1, XRCC6, MORF4L2, METTL17, TPRA1, TUBG1, HMCES, RAB1A, MDH1, TUBB, TAB2, LMAN1, RPS6KB2, MOCS1, GGA3, KAT2A, GET4, MRPL17, ARID1A, MAGED2, FAN1, LMO4, PPP4C, PCCB, MOV10, MLH1, CYTH3, TENT4A, NUBP1, GRSF1, NTPCR, RBBP4, WDR70, EDC4, MBD2, SDE2, LARS2, NUCKS1, MRPL4, SAR1B, VEZF1, ACOX1, PITHD1, FH, MKLN1, NSUN2, TSC2, WDR45B, MANF, RRP1B, VARS2, LRWD1, RAB10, FANCG, CNOT9, E2F4, RNF20, LONP2, CIAO2A, RNF135, AAR2, SCAMP2, RPL7, CHMP5, PABPC3, VPS4B, PDCD6IP, TIMM17A, ZDHHC6, RNPEP, YLPM1, SCAP, DPM1, ABRAXAS2, NFS1, YTHDF2, CAMTA2, RPAP1, CALU, LAMTOR1, NRBF2, MIOS, DCAF12, MRPL15, SEC24A, ANXA7, SMG7, CDC40, MNT, CALCOCO2, SPG21, ERLEC1, REPIN1, CDC42BPB, UNC45A, C5orf15, RIPK1, YIPF1, RBFOX2, PGAP6, CASP2, NOAZFP, THSD1, RUNDC1, IP6K2, DPF2, FSTL1, ATP6V1H, LLGL2, SUDS3, SLC9A6, OXA1L, STAG1, RTF1, ILRUN, IMMT, DAZAP1, DVL1, RETREG3, MAPKAPK5, PSPC1, NADK, ANKMY2, APEH, DKK3, PBX2, TRIO, DEPDC5, DLD
Column: 12917_2020_2635_MOESM2_ESM.xlsx-Placenta-Supplemental_File_2_Lists_of_stably_expressed_genes_determined_for_canine_placenta
Caption: of all identified genes in a particular dataset are also shown in Supplementary Material **2**  Additional file 2: Supplementary Material 2. Lists of stably expressed genes determined for canine reproductive tissues (placenta, corpus luteum, uterus)

Genes (400): TOR1AIP2, CDC27, MAP4, ARFGEF2, SERF2, RIPOR1, SMIM20, RMND5A, VPS8, GORASP2, KRIT1, AEBP2, HDHD2, PDHA1, WDR59, FOXN2, MED24, STXBP3, SPAG7, NEDD1, SMAD4, ARL14EP, TIMM17B, KLHL23, SMS, COPB2, ABCF3, HERPUD2, PJA2, BANF1, HECTD3, SLC33A1, MTRR, BAZ1B, PSMD4, RRAGC, UBXN4, PCNP, SEC23IP, BTRC, ULK2, GIT2, ZFP90, VPS29, ACTR8, FNTA, RINT1, KLHL7, PSMD13, TUBGCP2, MIPOL1, GNL1, TSLIG2, DYNC1I2, IKZF5, HMGXB3, ZSWIM8, RPS6KC1, EBAG9, MTHFD1, GTF2H5, TBC1D23, PPP1R18, ZMYM2, BCAS2, STARD3, PDXDC1, VPS11, FRMD8, UQCC2, EIF2D, MARCHF5, DHDDS, MRPS9, TCEA1, SRP14, TOPBP1, HDAC2, UFSP2, MGRN1, EIF1AX, RSPRY1, TP53BP1, USP7, RAD23A, DICER1, LSM1, TIAL1, NF1, DHX40, ACTR6, PLAA, BAG6, TMOD3, NEDD8, SMG6, MRPL27, IDH3A, PSMD1, RSL1D1, AGFG2, UBAP2, DZIP1, ZFR, PKP4, ZC3H15, EIF3B, KAT5, RIMOC1, SLC35B3, TRIP12, CBLL1, CNOT10, SLC39A7, SEPTIN10, PRPF6, PSMF1, SUDS3, ZMYM6, ACTN4, RNF146, CAMSAP2, ZFAND3, SMARCC1, RABEP1, LARS1, SP3, PUM1, TOGARAM1, SPATS2, NCBP1, KLHDC4, SNX4, COPS6, BRD4, TFB2M, TUBGCP5, ANKLE2, OSBPL11, N4BP1, CIAPIN1, DDX23, CCNT1, COX5B, AAMP, CLTA, CHD8, TP53BP2, SPIN1, SRSF11, GANAB, NDUFA6, MINDY3, MAPKAPK5, THADA, EXOC7, DCAF13, UMPS, MTIF3, KLHL20, INTS2, HELZ, TMEM50A, SPCS1, RAB8A, SKA2, RBBP8, RABGAP1, CTCF, CHD1L, ATP6V1F, PCNX4, ODF2, PRPF38B, HSD17B4, PDAP1, ATP5IF1, ORMDL3, UBXN6, ADCY6, IPO4, DLST, POLR1B, DDX50, NUP50, SLC12A4, UFD1, SACM1L, ARCN1, PIGC, ZBED5, DYNC1H1, GGA3, SETD3, BIRC2, HNRNPLL, ASXL1, PMPCB, MMS19, HIF1AN, ATE1, AFG3L2, TOLLIP, CHAMP1, PSMD3, PRKAR1A, LRP12, MYL12B, CUL3, PYROXD1, PSMB4, POLDIP2, SLC39A1, PNPT1, ADSS2, LYSMD4, SSRP1, SYNRG, DYRK1A, KDELR2, UBE3B, GTF3C2, DNAJC10, PPP2CB, EPC2, REXO2, CUL9, SNF8, TPP2, EHMT1, CUTA, LANCL2, AGO4, REV1, PGRMC2, CSNK2B, UTP18, HNRNPU, WDR47, UVRAG, UBAP2L, DNAJB2, GABARAPL1, TMEM168, SS18, AZI2, PHF20, MAP7D3, GSTO1, USP11, ADNP, RBBP7, SIN3A, TAF15, WDR33, RAD17, CDC40, GNB1, BACE1, INPP4A, LOC102724594, SFXN1, MRPS7, STAU1, ABRAXAS2, BSCL2, NIPSNAP2, PRPF19, SNX2, HAUS2, ADNP2, IPO13, MRPS31, NSUN2, DCAF7, SCYL3, WIPI1, KDM1A, NVL, PRDM4, CIB1, FBXO11, NCEH1, VPS50, COPG1, COQ9, THNSL1, NUP155, FAM204A, SNX1, CNPY4, RING1, STX5, ARL3, PLEKHA3, MTPAP, RNF4, VAPA, COG7, NUP133, FXR2, PPP1CC, NOC2L, ACAD8, VPS26A, ANAPC16, RAB1B, FYN, WBP11, BIVM-ERCC5, TM9SF3, PTK2, RAB7A, PHB1, CKAP5, CDK9, PRMT9, GOLT1B, EMC4, CTR9, TLK1, CMTR1, CPSF7, NUB1, FTO, YTHDF2, RNF20, DHX8, FIS1, SETD2, PTGES3L-AARSD1, FBXO28, MRE11, OCIAD1, PPIE, RNFT1, QRICH1, ZNF639, GPHN, KDM4A, RAB18, C1D, ORC3, NUP214, PSME1, TBCK, PI4KB, MRPS23, ANGEL2, VAMP7, RAD21, SNX17, TXNL1, GBF1, USP30, PPP1R15B, ZDHHC3, MRPL3, R3HDM2, MAP3K4, GAK, SPG7, CRLF3, IMMT, STXBP2, SCAND3, SEC24C, MTMR14, FAM162A, PIGN, DNM1L, SPTLC1, RMDN1, EMD, CAPZB, PI4KA, CUL5, LRRFIP2, VCP, KDM6A, ANXA7, UBE2J2, EXOSC9, BRD7, PRMT7, SBF2, PACS1, CCAR2, WDR5, PPARD, EIF4H, CFAP20, FASTKD1, USP1, AP3B1, SCYL2, CSTF3, BRD9, UFC1, ACADM
Column: 12917_2020_2635_MOESM2_ESM.xlsx-CL-Supplemental_File_2_List_of_stably_expressed_genes_determined_for_canine_CL

Genes (18): PEX5L, OGDHL, SYCN, WFIKKN1, MTCL1, DMRTA1, DDB1, FAM217A, MOV10L1, RPL32, TRIM38, GDAP1L1, CCDC85B, ELSPBP1, DGAT2L6, BDKRB1, CPA1, RNF114
Column: 12917_2020_2635_MOESM2_ESM.xlsx-Uterus_-_all_samples-Supplemental_File_2_List_of_stably_expressed_genes_determined_for_canine_uterus_including_all_samples

Paper: PMC7659137 (part 1 of 2)
